Source: Rummagene, which extracts columns of genes from supplementary tables. Genes are given as human symbols even where the study used another organism, and not in the table's order.

Genes (9): DHFR GAPDH PHGDH PSAT1 PSPH SHMT1 SHMT2 SRR TYMS
Column: 40001_2025_Article_2880.nxml-Table_1-Gene

Genes (5): KIF13B KIF18B KIF20A KIF21B KIF4A
Column: 40001_2025_2880_MOESM2_ESM.docx-0-Unnamed_0

Genes (19): BSPRY C1orf210 CA4 CYS1 HAO2 IRF6 LDHD OGDHL PCK1 SCGN SLC16A12 SLC22A12 SLC22A6 SLC5A1 SLC5A8 SLC6A19 TMEM174 TMEM72 WDR72
Column: 40001_2025_2880_MOESM2_ESM.docx-1-Gene

Genes (48): ADAM12 ANLN AURKB BIRC5 C1QL1 C1R C1S C5orf46 CD70 CDC20 CEP55 COL1A1 CTHRC1 CXCL13 F2 FABP6 FGA FGB FGG FOXM1 GPR15LG HJURP IGFBP1 IL20RB KIF20A LBP LUM MKI67 MMP9 MYBL2 PAEP PPDPFL PPP1R1A PRAME PRIMA1 PSAT1 PTHLH PTTG1 RRM2 SAA1 SAA2 SLPI SPINK13 STEAP3 TGFBI TOP2A TPX2 UBE2C
Column: 40001_2025_2880_MOESM2_ESM.docx-2-Gene

Paper: PMC12261704
